Paper: PMC3976329
Source: Rummagene, which extracts columns of genes from supplementary tables. Genes are given as human symbols even where the study used another organism, and not in the table's order.

Column: ddt620.nxml--Gene
Caption: tested the top 6 signals in additional in silico replication cohorts, including up to **2**  Follow-up of top six bivariate signals for association with individual traitsSNPGAB2FSHBSYCP2LPRRC2ARPAINMSH6
Genes (6): FSHB GAB2 MSH6 PRRC2A RPAIN SYCP2L
